Paper: PMC11055831
Source: Rummagene, which extracts columns of genes from supplementary tables. Genes are given as human symbols even where the study used another organism, and not in the table's order.

Column: 12672_2024_Article_988.nxml-Table_2-Gene_symbol
Genes (7): CCL5 MRAP2 CCDC28B SERPINA12 WT1 APOA5 ADRB1
